Paper: PMC11638902
Source: Rummagene, which extracts columns of genes from supplementary tables. Genes are given as human symbols even where the study used another organism, and not in the table's order.

Column: cr4c00472.nxml-Table_3-mRNA_target
Genes (5): LDHA, PCSK9, ALAS1, TTR, HAO1
